Paper: PMC10767789
Gene lists read by software from the paper's tables and supplementary files (Rummagene). Names were converted to human gene symbols, whatever the organism studied; row order is not kept.

Column: gkad901.nxml--Unnamed_3
Caption: summary statistics (the accession ID of GWAS Catalog: GCST007511, http://www.ebi.ac.uk/efo/EFO_1001870). The original study reported 1**2**  Application using late-onset Alzheimer's disease (2022, N = 63 926) as an exampleClosest geneCR1LBIN1HLA-DRB1CD2APEPHA1CLUSPI1MS4A4EPICALMABCA7APOC1
Genes (11): ABCA7, CD2AP, CR1L, CLU, BIN1, SPI1, PICALM, EPHA1, APOC1, HLA-DRB1, MS4A4E
